Gene lists read by software from the paper's tables and supplementary files (Rummagene). Names were converted to human gene symbols, whatever the organism studied; row order is not kept.

Genes (26): STARD3 TLR10 MUC21 HLA-DQA2 HLA-DRA IL33 AGER PSMB9 HLA-DRB1 OTULINL FLG CXCL2 HSPA1L TLR1 GSDMB MFSD12 LST1 ZPBP2 IER5L AAGAB TSPAN8 TRIM47 LY6G5B PSORS1C2 IL33R PPP1R18
Column: Supplemental_TableS1.xlsx-J45-file_2-Supplementary_Table_S1_a_PWAS-significant_genes_for_asthma_J45

Paper: PMC11529988
